Paper: PMC13755694
Gene lists read by software from the paper's tables and supplementary files (Rummagene). Names were converted to human gene symbols, whatever the organism studied; row order is not kept.

Column: v1.xml-TABLE_1-Mutated_gene
Genes (17): MBTPS2 SERPINH1 TENT5A SP7 CRTAP TMEM38B BMP1 WNT1 CCDC134 FKBP10 PLOD2 PPIB SPARC MESD PHLDB1 CREB3L1 KDELR2
